Paper: PMC11898952
Gene lists read by software from the paper's tables and supplementary files (Rummagene). Names were converted to human gene symbols, whatever the organism studied; row order is not kept.

Column: cells-14-00378.nxml-Table_1-Shear_Stress
Genes (33): KLF2, MAPK1, TMEM184B, DOK4, TXNDC5, SPRY2, SOX13, KLF4, GADD45A, F2RL1, TIMP3, NOX4, NFE2L2, BMP4, PKP4, NOS3, PPARGC1A, VCAM1, CYBB, SEMA7A, HIF1A, SOD2, ADAMTSL5, PLPP3, CMKLR1, HAND2, SOD3, KDM4B, MAPK3, ICAM1, CCL2, NOX1, KLF3
